Paper: PMC4395276
Source: Rummagene, which extracts columns of genes from supplementary tables. Genes are given as human symbols even where the study used another organism, and not in the table's order.

Column: pone.0122322.s002.xls-sheet1-Unnamed_2
Caption: tissues, 51 up-regulated proteins and 49 down-regulated proteins in pooled tumor tissues were found (**S2 Table**)  The list of proteins found to be expressed at different levels between laryngeal carcinoma samples and paired non-cancerous samples by iTRAQ analysisa. a118:117 and 121:119 refer to relative level of protein expression in laryngeal carcinoma samples with respect to non-cancerous samples. Statistical calculation for iTRAQ-based detection and relative quantification were calculated using the Paragon Algorithm in the ProteinPilot software.(XLS)  Click here for additional data file
Genes (94): AHCY, APCS, TXNDC5, FGB, HBB, APOA1, IGL, KRT8, EEF1G, RPS9, TMSB4X, FN1, ATP5F1B, ANXA6, CA1, TGFBI, KRT5, ORM1, MYH11, KRT4, TNXB, HP, LCN2, THBS1, TAGLN, FGG, SERPING1, CP, S100A8, CBR1, KRT13, TXN, LYZ, TUFM, TF, SERPINA1, HMGB1, HBA1, CALD1, PRH2, JCHAIN, MPO, BPIFB1, HSPB1, KRT16, SERPINH1, ACTA2, OGN, COL14A1, ERP29, CYCS, FGA, HBG2, A2M, COL3A1, ITIH4, CA2, FBN1, AGR2, ALB, PSAP, TKT, POSTN, RPL3, PGAM1, C3, SEC22B, KRT6A, MYH9, GC, EIF4A1, PRDX1, CSTB, DEFA3, KRT14, COL1A2, HPX, AHNAK, HSP90AB1, KRT19, SFN, DSP, S100A2, COL1A1, PIP, ANXA5, F13A1, ELANE, NUMA1, KRT15, COL12A1, KRT17, ANXA1, COL6A1

Column: pone.0122322.s004.xls-Sheet1-Unnamed_2
Caption: structural molecule (23.7%) and binding activities (21.5%) (Fig 2C). Details are shown in S3, **S4**  The protein classes of differentially expressed proteins.(XLS)  Click here for additional data file
Genes (74): AGR2, S100A8, FBN1, CBR1, CA1, SERPING1, COL14A1, KRT4, KRT17, KRT8, TNXB, ACTA2, HBG2, KRT19, FGB, RPS9, C3, KRT13, ALB, CP, DSP, OGN, FGG, EIF4A1, HMGB1, KRT5, HPX, SFN, HBB, F13A1, CSTB, KRT6A, COL6A1, ITIH4, NUMA1, SERPINA1, CYCS, HSP90AB1, HSPB1, EEF1G, APCS, FN1, MYH9, TXNDC5, ATP5F1B, TUFM, KRT14, KRT16, TXN, FGA, A2M, COL3A1, CA2, AHCY, ERP29, LCN2, HP, CALD1, RPL3, COL1A1, SERPINH1, HBA1, COL1A2, TF, TAGLN, MPO, KRT15, PRDX1, S100A2, TKT, MYH11, COL12A1, POSTN, TGFBI

Column: pone.0122322.s003.xls-Sheet1-Unnamed_2
Caption: (23.7%), structural molecule (23.7%) and binding activities (21.5%) (Fig 2C). Details are shown in **S3**  The biological processes of differentially expressed proteins.(XLS)  Click here for additional data file
Genes (76): FGG, CA2, RPS9, HMGB1, TF, KRT4, LCN2, HBA1, S100A2, AGR2, CA1, FBN1, OGN, CP, HBG2, TXN, KRT19, ACTA2, FGB, TKT, KRT8, MYH9, MPO, SERPINH1, C3, TXNDC5, APCS, HP, KRT6A, KRT13, DSP, ERP29, HSP90AB1, HSPB1, F13A1, KRT14, ALB, COL12A1, CBR1, EIF4A1, ATP5F1B, ANXA6, TGFBI, FGA, COL6A1, SERPINA1, COL3A1, KRT17, ITIH4, COL1A2, KRT5, EEF1G, A2M, AHCY, POSTN, SFN, PRDX1, CSTB, ANXA5, SERPING1, RPL3, TUFM, COL14A1, KRT15, CALD1, CYCS, ANXA1, MYH11, FN1, NUMA1, HPX, KRT16, COL1A1, TNXB, HBB, S100A8

Column: pone.0122322.s005.xls-Sheet1-Unnamed_2
Caption: (23.7%) and binding activities (21.5%) (Fig 2C). Details are shown in S3, S4 and **S5**  The molecular functions of differentially expressed proteins.(XLS)  Click here for additional data file
Genes (65): COL12A1, SERPINA1, S100A2, TUFM, TF, TXNDC5, ITIH4, DSP, KRT17, NUMA1, MYH11, OGN, S100A8, KRT16, KRT13, TNXB, TGFBI, FN1, KRT15, PRDX1, COL3A1, KRT8, CA1, KRT19, FGA, COL1A2, FBN1, SERPINH1, TKT, RPS9, EEF1G, AGR2, CA2, MYH9, TAGLN, POSTN, CBR1, ACTA2, C3, CALD1, EIF4A1, ATP5F1B, COL1A1, FGG, MPO, CP, FGB, A2M, COL6A1, HPX, HP, HSPB1, F13A1, KRT4, RPL3, AHCY, COL14A1, LCN2, KRT5, KRT6A, HMGB1, CSTB, TXN, KRT14, SERPING1
